Paper: PMC11678658
Gene lists read by software from the paper's tables and supplementary files (Rummagene). Names were converted to human gene symbols, whatever the organism studied; row order is not kept.

Column: ijms-25-13447.nxml-Table_1-Defective_Gene
Genes (11): ARSB, ARSK, GLB1, GNS, GUSB, HGSNAT, HYAL1, IDS, IDUA, NAGLU, SGSH

Column: ijms-25-13447.nxml-Table_3-Transkcript
Genes (6): ARL6IP6, C11orf58, MICOS10, PDIA3, RPN2, VASN
